Paper: PMC10988135
Gene lists read by software from the paper's tables and supplementary files (Rummagene). Names were converted to human gene symbols, whatever the organism studied; row order is not kept.

Column: main.nxml-Table_3-id
Genes (1045): RRAD, SOX18, NKAPL, GOLT1A, ACAD10, TMEM80, SLC25A10, USE1, LBHD1, CCNY, OR7E24, DEPDC1B, PDE10A, SEPTIN7, WARS1, SPPL2B, BCL6B, ZNF570, VPS18, GRM7, POM121L2, SVIL, KRT8, RPE, PSMA1, DCAF7, SPINK9, NGF, CGB1, MYL12A, CPNE3, CTBS, CPED1, DIPK1C, PSORS1C2, AGBL4, ETV7, CSTB, ALG10B, MRPS18A, STON2, ADAMTS16, PHF13, C1orf50, HBA1, KIF1A, ZBTB16, ZFR2, SLC24A2, BHLHA15, EFEMP2, PNMA3, ANKRD63, PRMT5, PDE5A, MAPK1IP1L, TMEM150B, ATXN7L2, RPS10-NUDT3, SYCP2, PRRT1B, EFR3A, NKX2-1, RFC1, ZCCHC18, SPATA9, C2CD2L, DLGAP4, CYP2E1, HTR2C, ZNF502, SDHAF3, TOP3B, KCNMB1, DYNC2I1, ABCG8, NKX2-8, TMEM221, CASP10, BCL10, TMEM185A, ABCB6, RAB39A, PCDHGA11, MYBL2, INHA, DHTKD1, PCLAF, LOXL4, DCST1, ZNF844, SFMBT1, DRGX, LYG1, SCO2, SPPL2A, CCS, PAM, FARP1, PRDM8, SCAF11, KANSL3, MLF2, KBTBD6, C2orf72, SYNE4, MAP2K2, C6orf118, GPBP1L1, GALNT17, ULK4, EPOR, UCK1, TET1, ULK3, ERBB4, AQP4, GNRH2, ATP1A4, ZNF839, RPL17-C18orf32, SLC49A4, TLR1, LHX9, TMEFF1, VDAC1, TTC28, TMEM183A, GABRA4, SEMA3D, KNTC1, ZFP30, PLEC, ULBP2, TMEM25, LHX2, MAP3K5, ANKRD7, GRIN1, TMEM132D, SETDB1, FER1L5, OSBPL11, KRT6C, CFAP90, BCAT2, SLC2A13, MXRA8, SDC2, FBXW12, BOK, C11orf98, SOWAHA, ST6GALNAC3, STX16, FRMD8, BEX4, NFIL3, GMEB2, PLK4, TOE1, GPIHBP1, RCN3, ASPA, EDARADD, MTRR, DNAJC5, TOR1B, MUC4, C11orf87, TMEM131L, PPP2R1A, CD1D, TMEM233, MDM4, LRRC20, CASP2, PRELID1, ZNF497, ZCCHC12, NFASC, LMF1, KRT40, ABCB10, RPL17, RANBP17, MTM1, SLC6A19, USH1C, LAMP1, SREBF2, ZNF653, GNB3, PTGER1, ANKRD39, METRN, KDM2A, LILRB5, TERT, VPS72, CIMIP5, KISS1R, HSCB, MAP1A, MMP21, USP14, BRD4, ANO4, CDON, SPATA6, GAP43, MEX3B, CD58, BDKRB1, MAGOH, RSPO4, HSPA12B, ELL2, TCEA2, ORAI3, GABRA3, PLBD1, OR2T11, ZNF500, NFIC, EPS8L2, MOV10L1, TWIST1, TAF15, WDR97, KY, RORA, DGCR8, ST6GAL1, MLPH, BRINP2, TNFRSF10D, PTH2, JSRP1, MALT1, TRAPPC10, C1orf87, RASGRP4, CFAP46, EML4, ESCO2, SIRT4, PCDH19, PPM1E, HOXD1, NELL1, PSMB6, ZNF718, PBX3, VN1R1, OGG1, UBXN6, FIBCD1, IMMP2L, TPPP2, MT1M, H2AC12, CDK9, FLT4, GIPC1, PPCS, EMID1, CTNS, MOB1A, B9D1, PCDH9, CLVS2, CMSS1, RFX8, ZNF716, ATP6V1B2, SKA3, ZC3H11B, CDIN1, DNAJB5, LIN52, METTL1, NUBP2, TUBB3, COX16, CPSF2, FTMT, TSR1, LEO1, SLC35F2, BTBD18, ZNF699, LRRC14, MED4, HMHB1, PRSS35, CBLC, CDK11A, FMR1, JAK3, RIIAD1, MDFIC, DMAC2L, OR1J1, PIAS4, ASMTL, ZNF805, PHGR1, PLD5, LMNA, MORN3, VAX1, RANBP2, EGR4, ITPRIPL2, ALDH1A3, RREB1, NOL10, FXYD3, TCP1, ZNF468, CRISPLD1, SESTD1, BCL2A1, NSD3, HSD17B14, BORCS5, ZC3H6, RGS3, OTP, RSPO3, KAT5, ARFRP1, MESP1, ZNF534, EXOSC10, PNPLA3, TESC, PON3, ATP9B, CMKLR1, CEP15, ERGIC1, BNIP3L, PDCL3, OSTM1, FRG2C, FOXB2, SPIDR, RALYL, LYVE1, BTBD2, KLHDC7B, GLUL, KRT17, GIT2, GABRQ, ELOVL2, ZNF91, LHX1, ETFA, ATP13A5, CDH8, CAMK2N2, DMRTA2, TPM1, LKAAEAR1, AP1S3, RPS6KL1, LRRC4, MTUS2, TMEM181, RGS8, S100PBP, PXDN, CD300A, SPATC1L, ELAVL3, SPAG7, MAP6D1, NRN1, AFG1L, ESD, ANXA5, RCC1L, CCDC63, IGF2R, ZNF512, NCOA3, CDT1, CHTF18, YPEL2, PRKAR2B, PIWIL1, RPS11, ZDHHC4, SMPD3, LRMDA, RAB21, CFD, HID1, AKAP10, ELOF1, HORMAD2, CLEC10A, DNASE1L1, SH3PXD2A, ANKRD18A, FBXO45, WDR41, INTS15, SKAP1, FCHO1, TNFRSF10C, RIPPLY3, KCND2, IFT54, POLI, TAS2R39, DDRGK1, TMEM256, CENPU, PCDHB16, TSPAN31, EFS, TMEM275, PPP1R8, ECT2L, ISG20, KDM4B, PARP2, CITED4, LARP6, ATG4C, MYL6, IRS4, KRT18, PDZRN4, RNF5, THSD7B, PKM, GREM1, PHF21B, PFN3, APOBEC3D, WIF1, CLIP3, TENT4B, PLAAT4, NDUFC1, RPS6KC1, PEAR1, AMN, CLDN5, MTMR12, ZNF665, CWC25, GALR2, CHGB, RHPN1, SYT2, ZNF185, LURAP1, TSPAN11, MYL5, GLRB, CARNMT1, ONECUT2, ICAM3, MTMR14, HNRNPAB, IGF2BP1, NRM, NLRP13, PPP1R14C, ENOSF1, VANGL2, KCNH5, CENPH, SPECC1L, SLC3A2, SYT10, RGMA, APBA1, C10orf53, DYNLT3, TCF23, SNRNP35, RPAIN, ADAMTSL1, GTF2H1, ASCL5, DIPK1B, OTX1, PUS7, ATXN1L, LCTL, RFXANK, EFNA1, NFATC3, GLB1L2, GNA13, DUOX2, POMT1, HACD4, CDH23, PRSS48, PFN2, TSSK3, RPLP0, PHC2, SIN3A, TMA7B, NUCLEOLIN, SRSF5, TMEM141, GSC, NBR1, SLIT1, NTN4, HELT, ENAH, CRHR1, ID4, GCC2, PPP1R15A, AGTRAP, NGFR, MICOS13, TRPM3, GFRA1, ATP23, CDCA5, EPN1, GNG7, SFXN4, UTP25, AHCTF1, MT1G, SNCB, ZNF772, TEF, IST1, NHSL1, CLMN, ERICH3, DDX42, NTNG2, PLEKHG5, RTL1, MAST3, COXFA4L3, NIM1K, PLCH2, MAP1S, TINF2, KRT35, ST6GALNAC1, ZGLP1, DGKQ, SP6, MATN1, TRIM39, RPL34, PCYT2, DGLUCY, TRIL, SHOC1, CYFIP1, REXO5, HIPK4, SSUH2, TCF25, OPCML, HOXC12, RECQL4, LIM2, IFI16, INSYN2A, CNR2, CLBA1, NRARP, BCAP31, OLFML2B, TMEM127, FAM86B1, GMNN, DCN, GMPR, AKAP12, ACER3, ZDHHC9, SRP68, CYB5A, WTIP, C8orf82, NDN, STX11, FAM78A, VSTM2B, DYRK3, TRIM6, NCOR2, SPRYD7, ITIH4, TBR1, TAF7L, DROSHA, ARSG, ARHGEF40, SEC63, LUC7L3, ASPG, ZNF804B, C19orf38, PLCB4, ZNF311, NOS2, LHFPL1, CEP20, IRF2, SLC39A3, CCKBR, RBM6, CNKSR1, HAUS4, AGO1, PROCA1, SLC9A2, THAP8, RET, CHKB, UAP1L1, FIGLA, LRFN5, RPS10, NLGN1, CIROZ, CDK5RAP2, SMIM39, RPL37, COL24A1, TMEM201, SMNDC1, SFXN2, TRIM64C, DCAF4, FOXJ1, POLR3G, USP10, ELAVL4, ZIC1, RASGRF1, MROH5, IDUA, TCF12, MPC1L, TMEM273, TUBA4B, GALR1, DRC11L, ZNF18, FAM89B, TANC1, SPRR2D, PMPCA, SYNJ2BP, DPYSL5, WNK4, ARF1, OBI1, AOX1, GGN, SRSF10, PPP2R2C, ZNF714, HAS2, YARS1, SOST, PNO1, F2R, PLOD1, FOXF2, KLF15, RAB2B, ACOT9, SHISAL1, FGF21, IGDCC4, VAV3, CELF3, MATK, ABCA4, ZNF124, KRTAP5-9, MARCHF3, TAPBPL, SLC25A6, CLSTN2, OPRL1, OR7C2, PTPRT, C1QTNF4, C16orf90, MLANA, NID1, APCDD1, TNFAIP8, RAB8A, RINT1, KCNC3, FGF8, GALNT11, CCDC117, ANKRD27, GON4L, FA2H, SUOX, RPL13, NPHS1, THEM5, TUBB4B, UNC79, ABHD17B, HOXA11, HRK, TMEM216, PGF, PDCD1, TLR6, RAE1, PRRX2, MYT1, IFT70A, DOCK11, RAB3GAP1, SAP30L, CDH22, AJM1, PPP1R16B, MRPL10, DRC9, SALL3, BDP1, FAM20A, SLC67A1, SLC18B1, WNT2, CELF4, SAR1B, KANK3, ISCA1, FUNDC2, C1QL3, HAUS8, FTH1, ZBTB26, MIDN, CHST3, ASCL2, PRMT1, ABO, EOMES, UNCX, NPTXR, VPS4B, CPTP, SLFN13, MED12L, MACROD2, SP9, CYP20A1, PDAP1, PABPN1L, NUTF2, ANKRD23, ECSIT, NLRP7, POU2F2, GTF3C4, CYP26A1, LOC122513141, EVX1, TRPM1, MTNR1A, OR2W1, ZUP1, CHRDL2, SIK2, ALAS2, ABCF3, FAM151B, ELSPBP1, FNDC1, OR11H1, LENG9, USP38, CCK, SNAPC2, KCNG3, MLNR, ANO1, LMAN2, PAXBP1, CAMKK1, RTL8B, ZP1, RASSF4, ADAM11, ATAD3A, NXNL2, BRF1, MAP4, SPATA33, GSS, PER1, DUSP18, DCST2, BEND7, TMEM45B, MT1H, CRABP1, EZH2, CCDC74A, MB, DBP, MARCHF10, CTF1, ACTMAP, EOLA1, MORC1, WNK2, MAIP1, DHRSX, NICN1, INTS9, ANKRD30A, ACY3, PIP5K1A, RAB6B, THOP1, TBX18, SLC27A6, ITPRIPL1, GRK6, TAS2R8, HOXC10, PRELID3A, ZBTB37, SGCE, RAMP2, RNASE7, FOXI1, JOSD2, PDLIM7, DCTN5, PDE3B, NOP14, RFXAP, MSH4, JDP2, MAPK8IP3, RPL24, TEAD2, CCDC195, SYNJ2BP-COX16, TARS2, ZNF48, OSR1, NPBWR1, PDZD4, EIF1B, RBSN, OSR2, PRSS57, VPS26C, SCUBE3, NMBR, ARMCX4, PGM3, AR, PIF1, PRDM6, BCL7C, CLPTM1, OTOG, GPR158, PITPNA, ZNF670, DNMT3B, MTA3, HLX, IL10RB, ZNF28, LRP8, ANK1, KCNIP4, MSANTD1, BUD31, CCDC134, ADNP, PMM1, MZF1, LRRK1, SGTA, TRIM6-TRIM34, CMTM5, TAB1, ELP2, HFM1, PITPNM2, ZFP36, TXNRD2, KCNRG, THAP3, RGS17, TSPAN9, RXRB, GPR143, C15orf40, TSC2, CCDC146, P2RX2, EXOSC1, VIT, ZDHHC7, GAB1, SLC49A3, ZNF155, CBLN3, PARP15, FAM50B, KCNK9, SF3A1, COL4A5, SHANK1, BCORL1, MAP2K6, SLC19A3, SACK1G, RAB6C, MYO1H, LRRC4B, LATS1, P2RX5, TEX22, HOXD10, ZNF229, PPT2, DUX4, FMNL1, NDUFA3, DEPDC7, ANXA9, WNT6, SEC61A2, CRIPT, PRKCH, C16orf54, BRINP3, ALOX12, RNH1, PLXNB2, RPS16, FAM186A, ARID3A, THBD, RSL1D1, C19orf25, TNFRSF13B, VASH1, TAF7, BANF1, FAM110C, DUOXA2, MTCL2, CTNND1, CTSW, PPP6R1, CARD16, GRHL1, ZNF215, PFN1, WDR48, SYNDIG1, FMC1, HMX1, NTSR1, B3GAT2, UBE2QL1, METTL25, TUFT1, NR2F2, TBX21, NKX2-2, ADCYAP1R1, TEX29, MYH11, PRKCB, R3HDM1, ISYNA1, RASGRP2, POU3F2, STMN1, MTF2, MATCAP1, MPLKIP, ACAN, RPS7, PDE1B, ZSCAN10, BANK1, CCNJ, MECP2, SMIM38, CCND3, FHAD1, LRRC75A, ZNF480, CCDC158, BDNF, PISD, APH1B, STAMBPL1, ADAM33, FOXL2NB, BAIAP2L2, GLP2R, GPR50, LRFN1, ZNF207, CGB2, LGR6, PKN1, INTS5, GABRG3, XKR7, IRX2, B4GALT3, EXOC4, SPATA31E1, KCNG4, MAP4K4, ARHGAP11B, SCNN1D

Column: main.nxml-Table_5-id
Genes (66): DYRK3, ELL2, FBN1, OSR2, ACAD10, CDT1, ELSPBP1, ACOT9, LHX1, SFXN2, ARHGAP11B, LAMP1, TNFRSF10D, CASP10, PLK4, TRIM39, SVIL, KNTC1, FAM110C, HID1, IFI16, TOE1, EXOSC10, METTL1, MIDN, MEX3B, PRELID1, LRP8, FOXJ1, DUOX2, PDE5A, GMEB2, PMPCA, ADAMTS16, SLC67A1, CBLC, SHISAL1, ANO1, SPATA33, KRT17, PHC2, IRX2, NOP14, POLI, TET1, NPTXR, ANXA9, MTCL2, CHTF18, COL4A5, F2R, CPTP, NCOR2, ABCA4, YPEL2, REXO5, HNRNPAB, THOP1, PDLIM7, TMEM201, PGF, NGF, MALT1, POLR3G, ERBB4, RNASE7

Column: main.nxml-Table_6-id
Genes (839): STK32B, MAFG, HS3ST1, ABCA3, DOCK2, DLX2, TINCR, YPEL2, SLC9A1, FRAS1, MICAL1, HOXC12, GNA15, NBPF20, AXIN1, FAM217B, PPP1R3D, LYPD6B, GART, SMAD1, GALNT11, BEND3, CENPA, CLCF1, FOCAD, TPD52, TRIM2, LMLN, RTN4RL1, MAP3K2, HARS2, PAPPA, ICAM1, RCAN1, SERINC2, PRELID2, RXRA, R3HDM2, USP34, MAP2K6, SLC15A2, RELA, NUP88, SAMD11, LOC127814297, BCAR3, HS6ST3, RARA, TMEM140, CDKN2B, MID1, ENTR1, IL32, ZNF608, PALMD, CITED2, CP, CREBRF, SLC25A42, C1orf198, SOX4, PECR, SHISAL1, PPIL2, RASSF3, ANGPTL4, LOXL2, LTBP3, NOC4L, RECQL4, MAP3K9, KNTC1, CNNM2, IL27RA, SPATA18, NOL4L, SLC29A3, UBXN2A, PTPRE, PGK1, ANO1, PARD3, PKD1L2, PIK3C2B, CDC27, OBSL1, L3MBTL4, MAP2K3, PBX1, POLR1C, BMP2, RBBP8NL, RYR2, FUBP1, PTPRU, BMPR2, CCDC186, COL6A3, GSN, RDX, ATR, SUMO3, TMPRSS2, NR3C2, WDR12, NFE2L1, ASAP3, FARSA, TASOR2, EPB41L5, FLRT3, ADGRL2, SEPSECS, TMEM219, PCSK5, TTYH3, TICAM1, CHST15, EXOC6B, CD55, HMCN1, MITF, FAM78A, NBPF12, UQCRFS1, ACAD10, BST2, LAS1L, CELSR2, PTPRS, EVI5, RFC3, PNO1, PIK3R1, TMEM121B, MEF2C, TCN2, SOS1, ANKRD36C, ACOT13, IFITM3, KANK4, FGFR2, RASA2, C1S, LPAR3, URB2, RCC1, PLA2G4A, FSTL4, RNF170, SLX9, SAT1, GLS, ANXA4, SH2D3A, RILPL1, SGK3, DAG1, SGK1, FSTL1, RFTN1, HSPG2, NUFIP1, CCNG2, STXBP4, PHKG2, CA5B, KCNC4, RUBCNL, EGLN3, FOXA1, SVEP1, PIWIL4, AIM2, LPAR1, LRRC37A3, ZNF230, ERCC6L, APCDD1L, PAPSS2, BRIP1, FAM20C, SLCO1B3, FGF5, ZSWIM8, EFNB2, EFHD2, DTD1, ZNF420, RRP1, ADAMTS16, AHNAK, RHOT1, ZNF425, HCAR3, CAPN5, RAPGEF3, TMT1A, VPS50, TGFBR3, JMJD7-PLA2G4B, JMY, PDZD8, MAPKBP1, CCDC88A, CDH13, AFF3, BRD8, NFKB2, TIMP2, ANAPC16, SLC24A1, FIBCD1, ADPGK, LTBP2, FOXJ1, RARS1, IDE, WDR76, PSG8, CD38, RAB15, RUVBL1, ELK3, NSMCE3, PIAS1, FHOD3, TOR1AIP2, VPS35L, NFE2L3, ARHGEF37, PDE1C, BAZ2B, KIAA1549L, ETV6, STRN3, MFSD6, KIFC3, RAD23A, KLHL29, TMEM139, SYT16, GLIPR1, GMEB2, RASSF2, MAFB, FBXL17, DOCK8, LYN, ZFYVE1, PITPNM3, FAT4, WNT11, TNFRSF10D, PDGFC, CIITA, TGIF1, LIG1, RBFA, CFH, CASTOR2, TAFA2, PGAP1, MAN2B2, CPEB3, HPGD, TJP3, KCNJ15, SOX6, ZNF367, AFF1, MTMR4, FBL, ATP7A, LYAR, FOXN3, CACFD1, AHDC1, TP63, MCM6, SH2B3, ST3GAL3, KCNMB4, RSAD2, PTGS1, TP53BP2, DNAL1, FERMT2, NUF2, FARSB, NOC3L, ZFP14, CDH18, RFC2, ZNF239, ATXN1, FAM13B, CCT5, WDTC1, CLNS1A, PINK1, MAK16, SCARB1, TCF7L1, PDE4B, NCS1, KANK1, KIRREL3, PCDH7, SMURF1, AK4, AUTS2, PDGFB, F2RL1, TRPS1, UTP4, CAB39, ZNF765, DYRK3, MANBA, TOX, CXXC5, GTF2I, TNXB, TMEM131, KATNB1, DMRTA1, STON1-GTF2A1L, SNX16, SIGLEC6, PAICS, ACER2, PARVB, RHOBTB3, DGLUCY, CD47, MCM3AP, EHD2, GTPBP4, GASK1B, TRAP1, MAP2, SYNE3, MAU2, SHPK, POLR3G, CARD10, DENND4C, ASCC1, FREM2, TPM1, ACHE, CELSR3, CROT, COL4A1, XAF1, WDR62, RNASE7, CAST, MFSD8, FEZ1, TNRC6C, ZNF518A, LYRM4, SRR, TRIB3, ZBTB5, RAD51, MOK, GATA3, NCOR2, TRIL, GOLGB1, COL4A5, PLCH1, TCAF2, TTBK2, ACSM3, NIPAL1, MYO3B, ASAP2, ADGRG1, LYPLA1, ZNF331, ARHGAP31, BCAS1, OLFML2A, GVQW3, ADAMTS14, FBN1, PCYOX1, TIAM1, DAP3, BCAR1, GATA2, AGFG1, PPM1H, RIPOR2, NPBWR1, HMGCS1, GBE1, CMYA5, MCF2L, KCTD17, XRCC3, SERPINB13, BHLHE40, RELB, ASF1B, PCDHGB2, ADAM19, SLC6A2, HRH1, MSN, FAM168A, TCHH, BCL2A1, SULT2B1, XPO6, FAM8A1, ENTREP1, EPN3, PODXL, KAT2B, ELAVL2, XPR1, THBD, TCF4, NDRG1, RCAN2, MAFK, SLC67A1, SMIM12, HMGA1, DNAJB4, SLC25A19, CRISP3, PWWP3B, SACK1A, PPIH, BAHCC1, JARID2, YPEL3, GSDME, NEURL1, FIGN, VCL, ACTN1, JDP2, DUOX2, BRCA2, RBBP8, TRPM2, SPRED1, DCTPP1, SMAD6, TMCO6, MAMDC2, BCKDHB, CBX8, PGM2L1, PHC2, HR, FHL1, ITGB3, BRCA1, ZMAT3, MELK, TLE2, ARHGAP11B, FIP1L1, NEK4, TPST2, IFNAR2, PPL, LDLR, P2RX5, GMEB1, RAPGEF5, NACC2, TTLL7, KCNMA1, ARG2, FAM234A, PDZK1, SCRN3, FADS3, ANXA11, NAIP, PRKCE, BRD10, TET2, STON1, TNS4, TMEM117, SIDT1, DSTYK, FYN, CCDC59, SARS2, IFNGR2, RTKN2, ETS2, VSIG10L, TGFBR1, SLC9A2, PGM2, DHX30, ERI1, FNIP1, GSR, GNAI1, MALT1, B4GALT2, EIF4A2, ARHGAP26, ADORA1, RHPN2, IQGAP3, PLXND1, SORL1, TNRC6A, SEMA4A, EXOSC5, VPS13D, ATP6V0A2, RAD52, ARID4B, ETV4, TET1, COL12A1, UBA2, JAK1, LRRC56, PARP15, GSDMA, FLVCR2, LRRC8C, FBXO10, AMOT, EYA2, DKK3, ABCA13, ZFP30, SFXN2, PSD4, DAPK2, ZNF836, TBC1D32, ABCG2, SEZ6L2, RAI14, CKAP4, TRERF1, TIPIN, UNG, ABAT, HELLS, SCUBE3, NCOA2, PLA2G4B, INKA2, CRPPA, ETS1, CENPN, PITPNC1, CTSC, STMP1, PLEKHG6, H2BC12, IL4R, FHL2, RBMS2, SVIL, PAWR, LY6G5B, CEP350, CMPK2, NRP2, MASTL, NPTXR, FAM174B, STARD13, NME4, WNT10A, MYLK, THSD7A, CDK6, SACK1B, CFI, VRK1, ABCA5, PALM2AKAP2, IL17RE, NAALADL2, FLNC, MBP, KIF15, MYPOP, ACVR2A, STRIP2, ADGRE2, NUP62, PTPN14, LRRC7, BUD13, EVPLL, CDH3, TGFB2, FHIP2A, ABCA1, BTG1, SLC16A3, C14orf132, PDE4D, CYFIP2, CTIF, MYO18A, PTGER3, LANCL2, PDCD1LG2, KLF16, GM2A, PEX6, C9orf85, EGFR, ABL2, ANOS1, LARGE1, TMEM184A, KIAA0232, DENND2B, EHD1, TMEM86A, CHAC1, STK38, ATAD3B, MDN1, RUMY1, FCGBP, CA11, ADGRA2, SLC2A12, SEMA5A, CILK1, SRGAP2C, COX16, SPNS2, DNMT3A, PDXDC1, TSEN2, MYH14, SYDE1, CUX1, SLCO2A1, MTCL2, SRRM3, FAM90A1, GOLGA3, ABCA4, MNAT1, HID1, FCHSD2, CMC2, SRGAP1, IRAK2, BCL7A, TPRG1, HPDL, COTL1, PARD3B, MTHFD1L, CHAF1B, EPHB3, C8orf44-SGK3, IL11RA, SENP7, COL5A1, CRACDL, MAFF, CSDC2, PPFIBP2, WDR7, CDC42BPG, CCNI, HEATR5A, PDSS1, ARID5B, ITGA3, KIAA0319, ATP10D, CYP7B1, CCDC12, NFKB1, C12orf76, ERBB2, SLC25A15, THSD4, NFKBIE, SYNJ2BP, ID2, MYEOV, SMAD3, SGMS2, SETD2, IL12RB2, TRMT61A, HACL1, DDX11, MAML2, ZNF627, SYDE2, ACVR1, PRMT3, HIC1, RGS9, GRPEL1, SASH1, BMP4, SEMA4B, RRP7A, FBN2, CPS1, AMOTL1, ALDH6A1, HOXC13, LBH, ZFHX3, F5, PLAT, PARD6B, B4GALNT2, IPPK, MRC2, FRMD4B, VLDLR, KDM4B, HOXB3, TBC1D31, SNRPF, ZNF197, NR4A1, ID3, NEK6, LDB3, SYT7, ERBB4, STXBP5, ARPIN-AP3S2, NLRP3, GNE, S1PR3, NOTCH1, LDHB, MPPED2, TRIM24, LAMA3, DMPK, STXBP6, TNFAIP2, MFNG, KIF9, SLC25A33, PTPRJ, UBL3, LRRC75B, ADCY7, ZNF585A, KLK6, FANCI, PDGFD, DNAJC8, CASKIN2, PRR15L, CEBPA, NAXD, TP53INP2, SYT10, MYOCD, CLSPN, ZBTB40, EFHD1, MSH3, PTGS2, VDR, OAS2, GPI, CCDC69, TUBA4A, ZNF10, LAMA5, CLEC3A, PCLO, MTUS1, IL1RAP, PALM3, CDRT4, MARCHF9, BMF, ELSPBP1, NEBL, MMRN2, SLC22A3, CBLB, EXOC3L1, HSPA2, PLCB1, HOXC6, ITGB4, ZFP41, PYGL, ENTPD6, CACNG4, PLEKHA7, WNT7B, IFFO2, CHAF1A, KRT4, KCND2, UHRF1, C3, KIAA0825, HAUS7, ATP6V1B1, ZNF185, RPF2, ABCC5, GRK6, NTAQ1, SNRNP70, PLD1, GSE1, PMAIP1, HDAC5, SH3PXD2A, AKR1E2, ACOT9, SHISA2

Column: main.nxml-Table_7-TF
Genes (8): TRIM3, TOE1, ELL2, SVIL, NGF, F2R, GMEB2, POLR3G

Column: main.nxml-Table_7-Gene
Genes (645): NUP155, KISS1R, IST1, PFDN6, HSPA1A, H2AC12, RANBP1, FBXL16, CUEDC2, RAB37, HIRA, DCT, RXRB, ZC3H4, CHD4, RTEL1, LOC102724023, ANAPC15, TRIM55, ZNF837, ECM1, PPIL2, SS18L2, RAB11A, TMEM88, COL23A1, H4C5, RNASE4, HSP90AB1, CPTP, UBE2M, AGPAT2, EEF2, KIF2C, KREMEN2, MCOLN1, RAP2B, SYTL1, SPINT2, DHPS, H2BC11, VMA22, ARID1A, FNDC11, TCEANC, AKT1, H3C1, PFAS, ANP32B, MTERF1, CGB1, OR2B2, RGL2, EEF1AKMT4, TIA1, DPP9, KCNK6, HGSNAT, FKBP14, LOC114841035, H4C3, PPOX, BCAR3, GLTPD2, RAB27A, JMJD1C, WDR46, LOC105375107, SRMS, MRPS35, HMGN4, ZFPM1, SDR39U1, NR1D1, NACC1, SACK1D, DNAAF3, MNT, F2R, H2BC3, RNASE12, FRG2B, ISOC2, BAZ2A, ABT1, AGBL5, LY6G6F, NOTCH2NLA, TMEM14B, ARID3B, HYOU1, RPS27L, HNRNPA2B1, DVL2, H4C4, TP53I3, INTS11, MAPKAPK3, COA6, H2BC9, GADD45GIP1, SH2B1, ATG2A, DOHH, DHX16, H4C1, PRXL2B, H3C2, U2AF1L4, SCAND3, COX14, CNPY4, SHF, EID2, NCOA7, RIN1, H3C12, CISH, HJV, TRMT112, RUMY4, H1-6, H2AC4, HOXB4, ZFAND2A, OR6S1, H4C12, RPS27, B3GALT4, ZNF184, KRABD3, TAF12, SF3A3, RPS9, SRI, C19orf33, PIN1, ZFAND6, NAB2, B9D1, UFC1, ABHD16A, THEM6, FBRS, SLC25A35, PBXIP1, RPS6, LTA4H, EMC4, TSEN34, POLG, HYAL2, ADAM15, YJU2B, FARSA, TRIM27, FKBP2, H2BC15, CDC37, ACAP2, DBP, PEX11G, PYGO2, SRGAP2B, TRIM41, ARHGEF2, MBLAC1, ALDH16A1, H2BC8, CSKMT, FOS, PQBP1, TMEM250, NOD1, TET1, CLCF1, H2BC4, NCOA3, SLC9A1, H2AC6, IFT38, FZR1, RNF207, MYNN, H4C2, PIH1D1, EFNA4, FMC1-LUC7L2, H1-3, MNAT1, NDUFS8, CCDC159, NEU1, BAIAP2, OR4F16, ZNF358, RPL23, KCNAB2, TRIP6, YIF1B, ELFN1, PHB1, ZNF341, SLC25A39, INTS15, PCNX3, UBL5, NDUFB10, TTC34, DCTPP1, TRMT2A, NHSL3, AURKB, INTS5, MMEL1, MAP3K11, RPL22, CALM1, RPL12, TMEM242, C2, AP4M1, DRAP1, H4C7, FMC1, SLC37A4, USP21, H2AC15, SH2B2, ACTRT3, GCDH, ABCC1, PARP16, SCAMP3, CHMP2A, LDHA, TRIM65, UBC, C11orf98, EFCAB11, OR1F1, EIF2B5, PPARD, PAQR4, GFY, RBPJ, CCDC78, ANTKMT, GFER, PHYHIP, ILF2, B4GAT1, CSDE1, FGG, WFIKKN1, MAGED1, PGF, POM121L2, LASP1, ZNF497, BORCS6, TMEM205, ZMIZ1, COIL, ANKRD35, ZNF517, H2BC17, EIF2B3, PLXDC1, CLPTM1L, SRSF7, MRPL40, PCSK4, HSPG2, SREBF1, SRRT, FBXO31, PLEKHG2, PGBD3, SNRPD3, OVOL3, FOXP4, CITED2, H2AC17, PLEKHA8, ACSL4, SEMA4C, EHD2, SHC1, H1-1, MAPK11, VAMP2, H2BC6, KRABD2, GOLGA6L10, ZDHHC18, ATN1, PSMB6, PTK6, POLR3G, ARL6IP4, BDP1, KHK, AP3S1, COMMD1, ZNF34, MZF1, SEPTIN2, LFNG, MRPL36, CLK4, LNPEP, SLC12A9, FBXW9, SIRT4, NEMP1, S100A1, TIMM17B, VPS11, LRRC71, RILP, IER3, B4GALT3, ABCB9, LRP5, COPS6, HYAL1, HBP1, PTH2, ALG3, NRAS, EEF1A1, OGFOD2, PPP2R5B, R3HDM4, HOXA5, LRRC37A3, FBXW7, ATP6V0C, MPZL1, NSL1, H2AC13, POLDIP3, TRMT1, METTL26, TIMM13, TASOR, NFIC, MOGS, ZNF775, H4C8, MAPK7, KIAA0586, CKS1B, RABGAP1L, RPL8, PNPLA6, CNOT3, MPHOSPH10, SYF2, TNFRSF10D, SRCAP, H4C11, ARL5A, PLEC, HMBS, NENF, KCTD5, DSTYK, FGF9, H4C6, HAGHL, CORO7-PAM16, GADD45B, PSENEN, PRR14, PPEF1, VASP, PRSS16, GBA1, TMEM259, METTL14, NDUFS7, SYNPO2, FKBP10, ZDHHC14, ATG12, ZFP36, C1QTNF6, H3C6, RNF224, SLC12A5, TBCB, H2BC7, H2BC12, FUT1, HDLBP, PTPN6, HARS2, ZBTB42, H2AC8, MFSD11, FRG1, PLCB3, KCNN1, RPL26, H4C9, TAF6, UQCC3, NOXO1, CFAP418, CLDN15, FUS, TDP1, GOSR1, H3C4, NEU4, JUP, LRRC1, RPL7, H1-4, SACM1L, HES7, PPP1R14B, JUNB, MCRIP2, PTF1A, TUSC2, EFNA3, GNL1, CNN2, VPS52, TRIM7, AMDHD2, SUPT4H1, HSPB6, P3H4, PRKAR1B, TDG, BSG, EEF1AKMT4-ECE2, SLC39A7, FCGR3A, INO80B, BICRA, USP48, ZNF335, IDE, TRIM28, NDUFAF1, CCDC107, METRN, RPL10, S100A13, ZNF668, SLC34A3, PROSER3, TMEM44, TRIM39, PDE4A, MUC1, H3C10, ZMAT2, TMEM107, IMP4, FOXJ1, TMEM135, SEMA6A, OAZ1, LOC101929601, SLC27A4, LBHD1, SEC22C, POTEA, H2AC7, PRMT5, FIS1, DPAGT1, LUC7L2, KCNK7, FCGR3B, KNTC1, SHMT2, CORO7, REXO1, EHMT2, MFAP3L, NIP7, POLR3E, RAB7A, NOS3, PSMC2, MBOAT7, ZSCAN12, EIF3E, SERPINE1, PPP6R3, SP2, DNAJA3, H2BC13, ZNF213, ITPR1, SERTAD1, ABCA4, H2BC10, H3C3, RNF208, ARL5C, MAPK12, CHTF18, HSPA6, CYSRT1, HARS1, SLC45A4, C16orf90, MCM7, QRICH1, ENTREP3, LOC101929805, GEMIN6, PIK3C2B, TMEM214, ERAP1, SECTM1, ALOXE3, ZFP91, SRSF2, LIN37, CCDC200, TTI2, NOTUM, NEUROG2, CALR, CROCC, ZNHIT6, SCARF1, MDM4, PLLP, C11orf68, GUCD1, ARHGAP24, TAPBP, SLC38A3, H2BC5, SOCS2, ZDHHC7, LARP1, PER1, WDR24, RASSF1, COX7A2, AURKAIP1, KIAA0513, ACCS, ZBTB22, ZNF692, PGK1, NKX2-2, BRMS1, LOC101929627, DNAJC11, NAA80, MAK16, NPHP4, TMPO, H3C7, STX5, H2AX, LOC105378947, RNASE11, WBP1, CGB2, RSRP1, SRCIN1, UBB, CLDN9, C12orf57, ZNF646, PSAP, WDR74, SCIMP, RACK1, RASA4, ZFPL1, BSDC1, RAD23A, PSMA3, ARHGEF18, TEX14, NAA38, DISP3, MCEE, ANKRD39, LMNB2, CCNT2, ZBTB45, YPEL5, RGS3, NIPSNAP2, GANAB, PKMYT1, H2AC11, RS1, CATSPERH, VILL, CDCA5, MEIS1, CTC1, KRT17, PGBD2, POLR2I, H3C8, RPS2, MRPL48, UFSP2, ARHGAP45, CFAP96, YDJC, REEP6, CAMK1, LY6G6F-LY6G6D, R3HCC1, WDR90, WDR13, SAXO5, KNL1, EPG5, ARID3A, UCKL1, SMARCC2, RPS5, RPS18, CCDC77, COG8, TAS1R3, LRRC63, TTC9B, HYAL3, TIMM9, MRPL44, ANG, SAMD11, CYB5D1, MRPL53, LEMD1
